Paper: PMC7841116
Gene lists read by software from the paper's tables and supplementary files (Rummagene). Names were converted to human gene symbols, whatever the organism studied; row order is not kept.

Column: fcell-08-575903.nxml--Gene
Caption: the 2ΔΔCT method (Applied Biosystems). The sequences of the primers used are listed in **Table 1**  Primer sequences used for qRT-PCRGAPDHMICAL-L2c-MycCCNACCNBCCNCCCND1CCND2CCND3CCNECCNFCCNG1CCNG2CCNHCDK2CDK4CDK6
Genes (17): CCNA2, CCNB1, CCNC, CCND1, CCND2, CCND3, CCNE1, CCNF, CCNG1, CCNG2, CCNH, CDK2, CDK4, CDK6, GAPDH, MICALL2, MYC
